Paper: PMC11179416
Source: Rummagene, which extracts columns of genes from supplementary tables. Genes are given as human symbols even where the study used another organism, and not in the table's order.

Column: mmc2.xlsx-Table_S1-Unnamed_8
Genes (22): AKAP14, ANKRD17, ANO4, ARHGAP4, CT47B1, FBXL17, GID8, GRIN2A, IQGAP1, IRS4, KRTAP4-1, LCOR, MMS19, NUP98, PAH, RNASE8, RNF212, RPL3L, SPTBN5, VWA3A, ZC3H3, ZNF331
